Paper: PMC9624419
Source: Rummagene, which extracts columns of genes from supplementary tables. Genes are given as human symbols even where the study used another organism, and not in the table's order.

Column: pbio.3001856.s012.xlsx-Fig_5E-Unnamed_3; pbio.3001856.s012.xlsx-Fig_S7A-Unnamed_3
Caption: μm (A-F), 50 μm (G). The data underlying this figure can be found in **S1 Data**  The individual numerical values in Figs 2D and 5E and S2C–S2E and S7A.(XLSX)  Click here for additional data file
Genes (16): RPL3, RPL6, RPL30, RPL4, RPL17, RPS9, RPS20, RPL18, RPL19, RPL32, GAPDH, RPS17, RPL12, RPL36, RPS6, RPL15
